Paper: PMC9985896
Source: Rummagene, which extracts columns of genes from supplementary tables. Genes are given as human symbols even where the study used another organism, and not in the table's order.

Column: peerj-11-14918-s005.docx-0-Reference
Caption: ACE2, CD86, IL-1β, IL-6, IL-8, IL-18, TNF-α, CCL2, IFN-α, and GAPDH are described in **Table S1**  Primers for qRT-PCR  Click here for additional data file
Genes (5): CCL2 CD86 GAPDH IL18 IL6
